Gene lists read by software from the paper's tables and supplementary files (Rummagene). Names were converted to human gene symbols, whatever the organism studied; row order is not kept.

Genes (301): HSPB2, SLAMF6, SPP1, GPX1, CSF1, TICAM1, LY9, IL21, PDE4B, DGKH, FGF8, APP, MICU1, PAXIP1, TNFRSF1A, IL6, CD40, BCL2L1, ZXDC, BIRC3, ACKR1, F10, MAP3K7, MRTFA, MYB, TLR4, IRF5, IL1RAP, ISG15, IL2, TAB1, PAF1, RPL12, ESR1, IFNG, STAT1, IL36A, OSM, TNF, BIRC2, MCL1, UBE2L3, PRL, LGALS8, WAS, SAFB, FLOT2, MAPK14, HDAC11, EBI3, TNFRSF25, FES, IL36G, PRTN3, HSPB3, SGPL1, TBK1, MAX, LIPG, TNFSF15, UFD1, NDUFAF3, KMT2D, RPS12, TRAF2, XIAP, DEFB1, VCP, RPS15, IL1B, CHIA, NRXN1, RPS11, IL12RB2, SLC7A5, SH2D1A, CITED2, S100A8, IGK, ITGA2, TNFRSF13C, GLI1, KRT14, PBX2, STAT3, CD72, IRF7, IL33R, GNL3L, IL17F, HMGB2, FAS, CANX, TNFRSF12A, MAP2K6, USP4, FPR2, AMER1, MAP2K7, TRAF6, B4GALT6, RELA, PRKD1, LGALS3, CCR2, HSPB8, KDM6A, TGIF1, MAP3K14, IL18, IL17D, IL4R, RPL35A, ARX, HGF, CCL21, P2RY6, KDM1A, ICOS, HSPG2, DPF2, RNASE2, USP11, TRIM65, IL27, PRKCD, NFKB2, TRIM37, KAT5, SCARB1, RNASE1, GSK3B, CXCR1, TRAF5, PLCE1, REL, TLR2, TNFSF13, SOCS1, SATB2, F2R, KLF2, SIRT6, RPS18, COL1A1, CEL, FGF9, TPT1, SOCS3, IL36B, CAMP, HMGB1, ZBTB16, IL23A, SELPLG, CD14, E2F1, IRAK1, AHR, RETN, CXCR4, IL23R, RORC, PTPRC, ZC3HAV1, IL17A, USP21, SDF4, NOC2L, CD28, RBM5, FASLG, BGN, IFNL4, ANG, TRIM25, NPLOC4, ADM, TCF12, UIMC1, SYK, ITGB1, IL13, ASCL2, GCM1, LBP, MAP2K4, SHC1, RASSF6, IFNAR1, HSPB6, MS4A1, PRKG1, MYD88, TRAF3, NOS3, ZNF282, IRF3, HOXA9, CDKN2C, LATS1, SLC5A8, AGER, PRKCE, LAPTM4B, SEMA4D, HINT1, TCIM, LPL, TIRAP, PRKDC, EIF3E, NOTCH1, LILRB4, PLAAT4, PTPN11, STAT6, CCNL2, CUX1, IL6ST, LHCGR, RBBP5, NFKB1, REV1, ADIPOQ, TRAF3IP2, PTGS2, RBPJ, ADAMTSL5, CSF1R, NR3C1, PRMT5, HMOX1, STK40, CHUK, FXYD5, IL15RA, IRF1, FZD5, TGFB1, MAD2L1, PKNOX1, OSMR, PIK3CG, IKBKB, PRKACA, VAV1, WNT5A, TP73, GAPDH, IL36R, NLRP12, CCL5, HIF1A, CELF2, TNFRSF18, TLR3, IFNL1, RASSF3, RPLP2, RAB7B, TNFRSF8, STK11, SATB1, SMYD3, MTOR, RIPK1, SFTPA1, IL1A, RPL11, ZC3H12A, PLA2R1, IL16, ACVRL1, IL4, INHBA, IRF4, SUMO3, IFNA2, RPS5, PPARGC1A, RNF144B, UBR5, POU5F1, P2RX7, TNFSF14, HSPD1, TNFSF13B, KLF10, CD40LG, ADORA3, PTH, S100A7, GRK2, TLR7, GSK3A, CXCL12, ZFP91, IRF9, TAL1, ESR2
Column: DataSheet_2.csv--Upstream_Regulator
Caption: to upstream regulator analysis to identify molecules predicted to mediate transcriptional response in pericytes (**Supplementary File 2**)  Click here for additional data file

Genes (788): GJB2, ALS2, TMEM176A, ERICH5, ISOC2, H2BC11, MBOAT1, SEMA7A, PDSS1, ASPNAT, C1orf53, RP2, CRHBP, RHCG, SMYD2, ALKBH7, POPDC3, RASGRP1, HCRTR1, ISOC1, GMFG, CSNK1G3, SKAP1, SH3KBP1, TTC39B, IFNG, CRTAM, PKD2L2, BHLHE23, PLGRKT, IGFBP7, FCRLB, BIRC7, CDKN1B, HLA-DQA2, ANKS6, CXCL3, VASP, POLR2F, CSTF3, HCFC2, TNFRSF10C, POLR2J2, HES2, NAP1L1, APTX, RBM47, AREG, BCL2L11, IGF2BP3, INO80C, MT-ND6, MRPL27, ZC3H7B, ADORA2A, HS2ST1, DISP2, IPO7, GCH1, NIPSNAP3A, APOL3, ELOB, MSRB1, SRD5A1, GBP1, SKIL, ATP6V0E1, RAMP1, WFDC2, POLR2K, TFB2M, PLEKHM3, SERPINI1, ZEB2, RPL26L1, SZRD1, SLC24A3, DYNC1LI1, NCK1, CCL19, CATSPER1, TMEM42, SLC37A3, ZNF706, SPTSSA, ANXA2, CYP19A1, PLEKHG6, MPC1, TEDC1, LYPD1, NDUFB1, SSB, PLK2, EPC2, MIER1, CD86, PIGR, CITED4, CXCL2, COX8A, OTUD1, OSBPL11, PPP2R2B, SIRT1, NUDT16L1, RCC2, MRPL1, HEY1, RPP25L, HNRNPDL, NDUFA1, CYP2B6, USP12, TSPAN32, WASHC3, HTRA4, TMEM117, CTH, EFR3A, ALG13, COL5A2, TSPAN11, ATP6V1C2, CRYM, FCRLA, MT1M, NDUFA8, H4C12, ADSS2, MT-ND1, SERPINB8, LSM1, TMPO, PIM1, ALDH5A1, IER3, TMEM208, TEX30, LYRM9, RRN3, GLS, FDXR, CYB5R2, UBE2L3, H4C11, ZNF322, ARFGEF1, UQCC5, ADA, MAGEE1, PDCD7, CTBS, OLR1, ADGRE2, PCSK1N, SNX6, TOMM6, HLA-DMB, TRMT6, VCAM1, RRP15, BCDIN3D, PAK1IP1, NFIL3, HYCC2, LST1, STAG2, ZNF2, AUH, SNRPF, NEMP1, MAP9, ALG14, MRPS23, SAV1, BKGD, TCF25, VMA22, ACOT1, GPA33, XCL1, HSPBAP1, RAB32, LDAF1, ATL1, DYNLT1, IL2RA, PLEKHA1, SAE1, WFIKKN2, KLHDC9, TCEAL1, C2CD4B, GBP3, CXCL11, TIRAP, TMEM154, GBP6, MOB4, ACADM, SP140, BZW2, COXFA4, EREG, FAM86B2, TSBP1, HSD11B1, DLGAP4, TMX4, ZFP36L1, H2AC16, H4C9, BRK1, CLCF1, ABHD17C, HDIP1, EHD1, CCDC177, TTC39C, SNAI1, SAXO6, POLE4, HMBOX1, CAMP, SESN2, MCCC1, RTP4, MTRES1, TJP1, ZNF205, MT1F, C1S, MUC4, BUB3, AK4, MCOLN2, IGFL2, HNRNPLL, BORCS7, TMEM163, GLRX2, ZFAND2A, SLC12A2, SLC2A8, SQLE, ISM1, GJB6, ZNF697, SLC60A1, PIGK, PNOC, KLF5, NDUFA2, ADGRE3, CHCHD7, PRR7, FIS1, GASK1A, PRPF18, MRPL35, FZD4, BATF, TP53I3, SPNS2, FKBP1A, RAPGEF1, CD274, LGALS2, ARHGEF37, PLPP1, MRPS28, IL7R, ALDH7A1, GADD45B, NDFIP2, PEX7, NIN, DACT1, NANOS1, PRMT6, DNAJB4, H3C13, C3orf18, HACD2, CCL5, BBC3, BCKDHB, MCEMP1, MXD1, EAPP, KRCC1, ATP5MC1, BCL11A, FAM177A1, KCTD3, RCAN1, TRIAP1, HS3ST3B1, CXCL1, TCF15, TRABD2A, RASD1, PCSK5, SLC25A12, PROCR, SNU13, CHMP2B, CA2, LAMP3, HPSE, SCHIP1, SLC39A9, NYX, RPS13, CXCL8, TMTC1, ARAP2, THAP1, SDF2L1, CFP, TNFRSF8, TNFAIP8, PTRHD1, H2AC12, UBD, NETO2, PROS1, ZNF280C, PPIC, PAIP1, SLC30A1, FBXO15, CHST6, SDHD, ENTREP1, ZFP64, CYRIB, FABP6, CRACR2B, TNNI2, H2AC17, NMRK2, FAM241A, NFKBIA, TIMM8B, SLC19A2, SOD2, REEP1, MTX2, NT5DC1, NCBP3, IDNK, TMEM256, SEC61B, S100A12, SOCS1, CXCL10, FOLR2, HSPB9, ACOT4, RALGDS, RNF121, TLE4, GPR84, COX6B1, LILRA1, FGF13, RASGRF1, FYTTD1, TMEM88, IL6, TTC32, TRIM13, H2BC13, NUDT21, H4C2, OSM, PCGF5, RBM3, SAMD8, SLC35F5, RHOQ, PRRC1, ING3, BLOC1S4, TNIP3, IFI27L2, LACTB2, REL, FGFR1, MX1, BLOC1S5, H2BC12, ZCCHC17, SYS1, NAT1, FZD7, SLU7, ETS2, MRPL32, CRADD, GSTT1, DUSP15, PTGS2, TYW2, QPCT, TRAF1, GDF15, NPM3, ZNF226, RAP2C, CDKN2B, ENTHD1, SNX25, MTHFD2, SLAMF1, PEX3, SGPP1, ARL4A, NICOL1, MAFA, ELOVL5, RGS2, RAVER1, RIPK2, BLCAP, H4C15, BCL3, PWWP2A, FOXB1, H3C8, TDRD3, COXFA4L3, MDM2, PCGF6, H2AC7, SEC22A, DAZAP1, ABCA5, PCNA, PDE4B, MLF1, H4C6, CYP20A1, OASL, LRG1, FPR1, LINGO1, HIGD1A, MED1, SERF1A, WWTR1, RPP40, SAMSN1, TRIM7, SECISBP2L, SELENOW, KIF21A, H3C2, COX7B, EFCAB11, SLC1A2, IL21R, CCDC71, ZNF830, H2AC8, MPV17L2, FUNDC1, METAP2, MT-ND2, NEK1, CCL17, HOXB6, NUDT7, C11orf96, VWCE, AAMDC, H2AC21, S100P, E2F7, CKLF, IDO1, GSG1, TAPBP, CXorf38, ROM1, FAM3C, FOXN2, NINL, HNRNPA3, RWDD4, CCR7, VRK1, BAMBI, DUSP5, C1orf122, CCNK, IL23A, MSC, TMEM243, CARD14, NPTX2, SHISA7, IRF1, SYNGR1, TMTC4, JAML, PSD3, TARBP2, ATAD2B, HLA-DQB2, CCNG1, CST6, RRS1, PLAAT3, DTD2, DDX17, SMAD1, TSPAN12, RBP7, EMC1, UCHL1, GPD1L, CUL9, TNF, ALOX5AP, ELOVL7, CLGN, IL15, PUS7, BIRC3, H2BC3, DAPL1, HOPX, PEX39, CCL1, FUOM, ZNF713, MIX23, JAG1, SMIM29, GRAMD2B, TSG101, SIPA1L3, C4orf33, SNX7, NFKBIZ, PLK3, CRY1, AMDHD1, CDA, TCHH, PCTP, H3C12, SIAH1, MT-ND3, TGM2, TBPL1, THUMPD1, ZNF157, CD47, CTAG1A, CSF3, RTF1, TEX14, IL1A, DBN1, GZMB, FAM47E, ACBD7, SRI, KCTD9, COQ2, NAA11, ASCC3, BPI, TRAPPC13, PARP11, PRPH, LFNG, RPL37A, TNFAIP3, ZG16B, CPE, HERPUD1, AFG2B, OXCT1, NACC2, GPATCH11, PKD2L1, OPLAH, MT-ND5, MARCO, ITGA6, ZNF630, GTF2H5, CFH, ULBP2, NMI, FA2H, OVOL1, H2BC9, GNG7, MDP1, SMARCD3, GALNT18, CDK7, UBIAD1, NAB1, UQCC6, SRRM1, AVP, CBR3, TMEM106B, LYSET, H4C8, RNF14, CXCR5, IFIT2, ASNS, AP4E1, MED13L, ANTKMT, UBXN8, DERA, RGS16, GPR150, PPP3R1, MTFP1, TRIM36, TAF9, NTPCR, SUCO, LATS2, G0S2, PRR15, AICDA, EGR4, HLA-DQB1, RELB, IMP3, TRUB1, TP53INP1, CYCS, PBDC1, COQ7, H2AC4, DRC12, CAMK1D, UNC5B, TJP2, GTF2H3, SNRPE, ZDHHC21, H2BC17, WTAP, EDN1, RASL11A, H2AC6, C16orf95, RAB38, ZBTB46, PACRGL, MEAF6, TNFAIP6, SLC8A1, IL1B, VMA12, ERH, SPATA18, TMEM9B, BZW1, SLCO4C1, CFAP68, SLC49A4, HCAR3, ADI1, VDR, TUBA3D, ARMC10, ALDH1A1, CD84, CCL20, NBN, FASTKD3, NUDT16, PPM1N, MRPL42, EBI3, SGCA, CCL23, MPO, IL1RAP, CUL4B, CCL3L3, CDC42EP2, TAF15, CRYL1, GPATCH4, FAM114A2, CCDC102B, SLIT2, UXS1, TMEM130, FGD2, SLITRK2, WDFY3, PLPP6, CSGALNACT1, FAM81A, TMEM217, ADGRA3, DUSP1, H4C13, ATE1, PLB1, FAM241B, PTPN2, CXCL9, NXT1, SOCS3, XKR3, ANKRD46, PNPLA3, LHFPL6, H3C4, SNAI3, RRAD, MT1B, PPP3CC, COMMD10, TRNT1, TERF2IP, H4C1, SRSF12, H2AC19, RBM7, AKAP1, AKAP7, GCAT, PHLDA2, H3C7, PERP, PTX3, OARD1, CSF2, RNF144B, RNLS, ZNF326, SPINK1, CCL18, NFKB1, YRDC, APOC2, DNAJB6, GPD1, H3C11, NR4A3, C1orf226, CCL8, SEH1L, FUZ, CCL4, PDCL, ABTB2, FAS, ASNSD1, EBAG9, KRTAP1-3, H4C5, DDT, FAM221A, ARL2BP, H4C3, TMEM14B, NEURL3, P2RY2, TG, KLHL2, MYL7, HRK, GADD45A, ASAP2, APOBEC3A, CELF1, UBE2E1, ARL5A
Column: DataSheet_3.csv--GeneSymbol
Caption: showed >two-fold transcriptional upregulation of secreted molecules in MDM stimulated with Spn (Table 1, **Supplementary File 3**)  Click here for additional data file

Genes (5): CSPG4, PECAM1, TJP1, MCAM, ANPEP
Column: DataSheet_4.docx-0-Target
Caption: normal goat serum in PBS for 30 minutes before overnight staining with primary antibodies (**Supplementary Table 1**)  Click here for additional data file

Genes (8): TNF, OSM, IL1B, IL1A, IL6, IL23A, CCL5, IFNG
Column: fimmu-13-935798.nxml--Source_gene
Caption: genes that showed >two-fold transcriptional upregulation of secreted molecules in MDM stimulated with Spn (**Table 1**)  Predicted pathways for paracrine signalling between macrophages (source gene) and pericytes (target genes)IL23AIL1BTNFIL6CCL5IL1AIFNGOSM

Paper: PMC9371542
